Paper: PMC10862522
Source: Rummagene, which extracts columns of genes from supplementary tables. Genes are given as human symbols even where the study used another organism, and not in the table's order.

Column: main.nxml-Table_1-Unnamed_0; main.nxml-Table_2-Materials
Genes (5): CCN1, CCN2, CCN3, CCN4, CCN5
